Source: Rummagene, which extracts columns of genes from supplementary tables. Genes are given as human symbols even where the study used another organism, and not in the table's order.

Genes (124): ABHD6 ACO1 ADAM32 AFG2A AGPS AJAP1 ALK ARG1 ASAP1 B3GALT1 BCL11B C4orf50 CCDC134 CCDC88A CCDC91 CCDC93 CD163 CDC25C CEP170 CHCHD3 CHST10 CMTM8 COL4A2 COL4A4 COQ3 CRLF3 CYTH3 DLEU7 DTNBP1 EGLN3 ELAVL4 EPHA6 FAM135B FMO3 GAS7 GLRX GLT8D1 GNB1L GNG2 GRIP1 GSAP HNRNPC IL16 IL7R KAT2B KIAA1217 KIFAP3 KLHL20 KYNU LATS2 LGR5 LHFPL3 LINGO2 LIPN MAD1L1 MAPT MARCHF9 MBIP MCM5 MED7 METAP2 MMS22L NCOA2 OXCT1 PAAF1 PCDH11X PCDH11Y PCSK2 PHIP PHLDB2 PIWIL4 PKNOX2 PMCH PPP1R18 PRDM15 PRKCE PRORP PRRG1 PRTFDC1 PSMC3IP PTPRD PTPRK PXYLP1 QTRT2 RER1 RGS22 RNF150 RNF43 RPL18A RPN2 RRP15 RSU1 RTL10 RTTN SCAF8 SCD SDCBP SESTD1 SH3KBP1 SIAH3 SIGLECL1 SLC2A9 SLC38A11 SLCO4A1 SNW1 SNX2 SPATA22 SPECC1 STPG2 SULF1 SYN2 SYT12 TBC1D5 TBX4 TET1 UBR3 UBXN2B URI1 UTP20 VEGFC VSTM5 WASL ZNF329 ZNF471
Column: mmc3.xlsx-Sheet1-Table_S2; mmc3.xlsx-Sheet1-Unnamed_1
Caption: 3G. Interestingly, experimental selectivity for ASO-001933 was similar to predicted selectivity of this molecule (**Table S2**)  Table S2. Bioinformatic comparison of predicted off-target effects for ASO-001933 versus ASO-000013

Paper: PMC9424863
